Paper: PMC9926832
Gene lists read by software from the paper's tables and supplementary files (Rummagene). Names were converted to human gene symbols, whatever the organism studied; row order is not kept.

Column: 13073_2023_Article_1158.nxml--Genes_mapped_to_risk_loci
Caption: Significant overexpression of CRHBP and OXTR were identified in two datasets, while overexpressed (ICAM1, EGR**2**)  Main mapped genes differentially expressed in PTB, infant disease, and breast cancerMaternal PTBICAM1CRHBPOXTRTHBS4EGR2CNTLNMBL2EMR1PLAGL1DKK1GCNT4DNMT1PIN1
Genes (13): ADGRE1, CNTLN, CRHBP, DKK1, DNMT1, EGR2, GCNT4, ICAM1, MBL2, OXTR, PIN1, PLAGL1, THBS4
